Paper: PMC9874943
Gene lists read by software from the paper's tables and supplementary files (Rummagene). Names were converted to human gene symbols, whatever the organism studied; row order is not kept.

Column: Table_1.xlsx-Table_S1-Supplementary_Table_S1_Details_of_primers_used_for_RT-qPCR_analysis
Caption: Click here for additional data file
Genes (9): GPX4, MGST1, ALPL, METAP1D, GLB1, CHDH, SOD1, MAN2B1, CPE
